Source: Rummagene, which extracts columns of genes from supplementary tables. Genes are given as human symbols even where the study used another organism, and not in the table's order.

Genes (2463): A1BG, AADAT, AAMDC, AAR2, AARSD1, ABCA2, ABCB10, ABCB7, ABCC1, ABCC10, ABHD10, ABHD14A, ABHD17B, ABHD2, ABI2, ABL2, ABLIM1, ABRAXAS1, ABRAXAS2, ACAA2, ACACA, ACAD10, ACAP1, ACAT1, ACAT2, ACBD3, ACBD6, ACCS, ACLY, ACO1, ACOT11, ACOT13, ACOT2, ACOT7, ACOT8, ACP6, ACSS1, ACTMAP, ACTR5, ACTR6, ACY1, ACY3, ACYP1, ADA, ADAT1, ADAT3, ADCY3, ADGRG5, ADK, ADPRM, AEBP1, AEBP2, AFG1L, AFG2A, AFMID, AGAP2, AGK, AGL, AGO2, AGPS, AHI1, AIRIM, AK3, AK6, AKAP1, AKIP1, ALAS1, ALDH16A1, ALDH18A1, ALDH1B1, ALDH4A1, ALDH5A1, ALDH6A1, ALDH7A1, ALG1, ALG8, ALKBH3, ALKBH4, ALOX12, ALOX15B, ALS2, AMACR, AMN1, AMOT, AMOTL1, AMPD2, ANAPC1, ANAPC10, ANAPC15, ANGEL1, ANGPT1, ANKHD1, ANKLE1, ANKLE2, ANKRD27, ANKRD28, ANKRD33B, ANKRD36, ANKRD36B, ANKRD36C, ANKRD39, ANKRD50, ANKRD52, ANKRD54, ANKZF1, ANLN, ANO10, ANXA2R, AP4M1, AP5Z1, API5, APP, APTX, ARFIP2, ARFRP1, ARHGAP10, ARHGAP23, ARHGAP32, ARHGAP5, ARHGEF3, ARHGEF39, ARL1, ARL11, ARL17A, ARL2, ARMC1, ARMC10, ARMC2, ARMC5, ARMC6, ARMC7, ARMC8, ARMCX1, ARMCX5, ARMH1, ARSK, ARV1, ASB13, ASB9, ASCC1, ASCC3, ASH2L, ASMTL, ASPH, ASXL1, ASXL2, ATAD1, ATAD3A, ATAD3B, ATE1, ATF2, ATF7, ATG13, ATG14, ATG2B, ATG4D, ATIC, ATP11C, ATP2A3, ATP2C1, ATP8B4, ATP9B, ATR, ATRIP, ATXN3, ATXN7L3B, AUH, AZU1, B3GNT2, B4GALT3, B4GALT5, B4GALT6, B4GALT7, B4GAT1, B9D2, BAALC, BAHCC1, BAK1, BBS2, BCAP29, BCAS4, BCDIN3D, BCKDHA, BCKDHB, BCL11A, BCL2, BCL7A, BCLAF3, BCORL1, BCS1L, BDH2, BET1, BET1L, BEX2, BEX3, BIN3, BIRC5, BIVM, BKGD, BLM, BLMH, BLTP3B, BLZF1, BMI1, BMS1, BNIP1, BOD1, BOLA2, BOP1, BPGM, BPNT1, BRAP, BRCC3, BRD1, BRD7, BRD8, BRD9, BRF2, BRIX1, BSCL2, BUD13, BYSL, C10orf88, C11orf68, C11orf71, C12orf43, C14orf93, C15orf40, C16orf54, C17orf58, C17orf75, C19orf12, C19orf44, C19orf47, C1QTNF4, C1RL, C1orf159, C1orf52, C20orf96, C2CD2, C2CD3, C2orf42, C3orf18, C3orf62, C5orf63, C6orf120, C8orf33, C8orf76, CAAP1, CABIN1, CACNA2D4, CACTIN, CAD, CALCRL, CAMK2G, CAND1, CARF, CARM1, CARS2, CASC3, CASP2, CASP6, CASP7, CASP8, CAVIN2, CBFA2T3, CBFB, CBX2, CBX5, CBY1, CCDC102A, CCDC122, CCDC137, CCDC138, CCDC171, CCDC25, CCDC28A, CCDC28B, CCDC34, CCDC6, CCDC82, CCDC86, CCDC93, CCNB1IP1, CCNB2, CCND2, CCNJ, CCNT1, CCP110, CCZ1, CCZ1B, CD109, CD200, CD244, CD2AP, CD320, CD34, CD38, CD3D, CD69, CD7, CD79B, CD82, CD99L2, CDADC1, CDC16, CDC20, CDC23, CDC25A, CDC26, CDC34, CDCA7, CDCA7L, CDH26, CDIN1, CDK17, CDK2, CDK5RAP1, CDK5RAP2, CDK6, CDK7, CDK8, CDKN2AIP, CDT1, CENPC, CENPH, CENPK, CENPN, CENPP, CENPQ, CENPT, CENPV, CEP120, CEP131, CEP135, CEP20, CEP290, CEP41, CEP57L1, CEP68, CEP70, CEP85, CEP89, CEP95, CERCAM, CERS6, CES2, CETN3, CFAP119, CFAP20, CFAP298, CFAP36, CFAP68, CHCHD6, CHD1L, CHD3, CHD7, CHD8, CHERP, CHM, CHRAC1, CHRFAM7A, CHST10, CHST11, CHST12, CHST13, CHST14, CIAPIN1, CIBAR1, CKAP2, CKAP5, CLCN7, CLDN10, CLDN15, CLDND2, CLEC11A, CLEC5A, CLMB, CLPX, CMAS, CMBL, CMSS1, CMTR1, CMTR2, CNKSR3, CNOT10, CNOT9, CNP, CNPY4, CNST, CNTROB, COG2, COG5, COG6, COG7, COIL, COL18A1, COPG1, COPG2, COPS7B, COPS8, COQ3, COQ5, COQ6, COQ8A, COQ8B, COX10, COX11, COX18, CPA3, CPLANE1, CPOX, CPSF2, CPT1A, CPXM1, CREB3L4, CRIP2, CROT, CRYBG1, CRYGD, CSAD, CSE1L, CSGALNACT1, CSNK1G3, CSPP1, CST7, CSTF2, CSTF2T, CSTPP1, CTBP2, CTDSPL2, CTNNAL1, CTPS2, CTSG, CTSW, CUL4A, CUL5, CUL7, CUTC, CWC22, CXCL2, CXCL3, CXXC1, CXXC5, CYB561, CYB5D2, CYBRD1, CYP2R1, CYP2U1, CYREN, CYTL1, CYYR1, DALRD3, DAPK2, DAXX, DBN1, DCAF1, DCAF13, DCAKD, DCLRE1B, DCP1A, DCPS, DCTPP1, DCUN1D5, DDHD1, DDX1, DDX10, DDX11, DDX28, DDX51, DDX52, DDX56, DEAF1, DECR2, DEGS2, DENND1B, DEPDC1B, DERA, DERL1, DERL3, DESI2, DGKG, DGLUCY, DHCR7, DHDDS, DHRS13, DHRS7B, DHX16, DHX32, DHX33, DHX35, DHX38, DIMT1, DIPK1B, DKC1, DLAT, DLD, DLG1, DLK1, DLST, DMAC2, DMAP1, DNAAF2, DNAAF4, DNAAF5, DNAH14, DNAJA3, DNAJC11, DNAJC14, DNAJC18, DNAJC21, DNAJC9, DNAL4, DNMT3A, DOCK1, DOLK, DONSON, DOT1L, DPCD, DPF2, DPH2, DPH5, DPH7, DPP3, DPPA4, DPYSL3, DRC8, DROSHA, DSN1, DSTYK, DTD1, DTWD1, DUS3L, DUS4L, DUSP10, DUSP11, DUSP12, DUSP14, DVL1, DYM, DYNC2I2, DYNLT2B, EAF1, EAF2, EARS2, EBNA1BP2, EBP, EBPL, ECHDC3, ECI2, ECSIT, EDC3, EED, EEF1AKMT1, EEF1AKMT2, EEF1AKMT4, EEF1E1, EEF2K, EEFSEC, EFCAB11, EFCAB5, EFHC1, EFHC2, EHBP1, EHMT1, EHMT2, EIF1AY, EIF2B2, EIF2D, EIF3B, EIF4EBP3, EIPR1, ELAC2, ELK1, ELMOD2, ELOVL6, ELP2, EMC2, EMID1, EMILIN1, ENDOV, ENOSF1, ENPP4, EPG5, EPHB6, ERAL1, ERAP1, ERCC6, ERCC8, ERF, ERG, ERG28, ERGIC1, ERGIC2, ERI3, ERLIN1, ERMARD, ERMP1, ERO1B, ERV3-1, ERVK3-1, ESAM, ESYT2, ETFRF1, EVA1B, EXD2, EXOC2, EXOC4, EXOSC10, EXOSC2, EXOSC3, EXOSC7, EXOSC9, EXTL2, EYA3, EZH2, F2R, F2RL1, FAABTP, FAAH, FADD, FADS2, FAH, FAHD2A, FAHD2B, FAIM, FAM107B, FAM111A, FAM117A, FAM117B, FAM120B, FAM120C, FAM174A, FAM216A, FAM217B, FAM219B, FAM220A, FAM221A, FAM222B, FAM229B, FAM241A, FAM3C, FAM89A, FAM8A1, FANCA, FANCC, FANCD2, FANCI, FANCL, FAR2, FARP1, FARS2, FARSB, FASN, FASTKD1, FASTKD3, FASTKD4, FAXDC2, FBLN1, FBRSL1, FBXL12, FBXL3, FBXL6, FBXO17, FBXO31, FBXO4, FBXO46, FBXW8, FBXW9, FDX2, FERRY3, FHIP2A, FHL1, FHL2, FIG4, FIZ1, FKBP11, FKBP1C, FKBP7, FKBPL, FLAD1, FLNB, FLYWCH2, FMC1, FNDC3B, FOCAD, FOSL1, FOXRED1, FPGS, FRY, FSAF1, FTCDNL1, FTO, FTSJ3, FUT7, FUT8, FUZ, FXN, G2E3, GABPB1, GADD45A, GALE, GALK2, GALNT12, GALNT14, GALNT7, GANAB, GANC, GAPT, GAR1, GART, GATA2, GATAD1, GATAD2A, GATB, GATD1, GBE1, GBGT1, GBP2, GCAT, GCC1, GCDH, GCN1, GCNT1, GCSH, GEMIN2, GEMIN5, GEMIN6, GEMIN7, GEMIN8, GEN1, GET1, GFI1, GFI1B, GFM1, GFM2, GFOD1, GFPT1, GFUS, GGH, GGT7, GIGYF2, GINS2, GLCCI1, GLCE, GLE1, GLMN, GLRX5, GMCL1, GMDS, GMEB2, GMPS, GNB5, GNG11, GNL1, GNL3L, GNPAT, GOLGA5, GOLGA8B, GOLPH3L, GON7, GORAB, GOT2, GPA33, GPALPP1, GPATCH11, GPATCH4, GPHN, GPHRA, GPHRB, GPM6B, GPN1, GPR174, GPSM1, GPSM2, GPT2, GPX7, GRAP, GRIPAP1, GRWD1, GSE1, GSPT2, GSTM1, GSTM3, GSTM5, GSTZ1, GTF2E2, GTF2F2, GTF2H1, GTF2H2, GTF2H3, GTF3C1, GTF3C3, GTF3C5, GTPBP10, GTPBP3, GTPBP4, GTPBP6, GTPBP8, GUCY1A1, GUF1, GYG2, H2AC25, H4C16, HACD1, HACD3, HACE1, HACL1, HACL2, HAGHL, HARS1, HARS2, HAUS1, HAUS2, HAUS3, HAUS5, HBS1L, HDAC4, HDAC7, HDAC8, HDDC2, HDGFL2, HDGFL3, HDHD3, HEATR1, HELLS, HEMK1, HEMK2, HENMT1, HERC5, HGF, HIBADH, HIC2, HIF1AN, HINFP, HINT3, HLTF, HMBOX1, HMBS, HMG20A, HMGA2, HMGB3, HMGN4, HMGN5, HNRNPA1L2, HNRNPA1L3, HOMER1, HOPX, HOXA10, HOXA7, HOXA9, HOXB4, HPF1, HPGD, HPS4, HSD17B8, HSH2D, HSPA14, HSPBP1, HSPG2, HTD2, HTRA2, HUS1, HYAL3, IARS1, IBTK, ICA1, ICAM2, IDNK, IER3IP1, IFI44, IFRD2, IFT122, IFT38, IFT46, IFT57, IFT74, IFT81, IFT88, IFTAP, IGF2BP1, IGF2BP2, IGFBP2, IGFBP7, IGHMBP2, IGLL1, IGSF8, IKBKE, IL17RE, IL1RAP, IL2RG, IMMP1L, IMMP2L, IMPA2, IMPACT, INAFM1, ING4, ING5, INKA1, INTS1, INTS12, INTS13, INTS14, INTS2, INTS5, INTS6L, IPO11, IPO5, IPPK, IQCB1, IRAK1BP1, IRAK3, IRX3, ISOC1, ISOC2, ISYNA1, ITFG2, ITGA5, ITGA6, ITGAV, ITGB3BP, ITM2A, ITPKC, IVD, JADE1, JAK3, JMJD8, JRKL, KANSL2, KANSL3, KAT2A, KAT5, KAT6B, KATNB1, KATNIP, KBTBD11, KBTBD3, KBTBD4, KBTBD6, KCNE5, KCNN4, KCNQ5, KCTD18, KCTD3, KCTD6, KDM1A, KDM3A, KDM5B, KDM5D, KDM6A, KEAP1, KHDC1, KHDC4, KHDRBS3, KIAA0753, KIAA0825, KIAA1328, KIF13B, KIF7, KIF9, KIT, KLC4, KLF13, KLF16, KLHDC10, KLHDC2, KLHL12, KLHL13, KLHL15, KLHL2, KLHL20, KLHL23, KLHL7, KLRG1, KMT2A, KMT5B, KNOP1, KPNA3, KRABD4, KRABD5, KRIT1, KRR1, KTI12, L3HYPDH, L3MBTL3, LACTB2, LAMB2, LAMC1, LANCL1, LANCL2, LAPTM4B, LARP1B, LARP4, LAS1L, LATS2, LCLAT1, LCMT1, LDAH, LDLRAD2, LDLRAP1, LEF1, LEO1, LETM1, LETMD1, LGALS3BP, LIAS, LIG1, LIG3, LIMA1, LIN52, LIN9, LLGL1, LMBRD2, LMNB1, LMNB2, LNX2, LRBA, LRCH3, LRPPRC, LRRC41, LRRC42, LRRC47, LRRC61, LRRCC1, LRWD1, LSG1, LSM14B, LSS, LTBP3, LTV1, LXN, LY6G5C, LYAR, LYRM2, LYRM7, LYSMD3, LZTFL1, LZTS2, MACIR, MACROD1, MACROH2A2, MAD2L1, MAEA, MAFK, MAGED1, MAGEH1, MAIP1, MAK16, MALSU1, MAML1, MAN2A2, MAN2B2, MANBAL, MANEA, MAP1A, MAP2K4, MAP2K7, MAP3K7CL, MAP4, MAP4K2, MAP7, MAPK14, MAPK6, MAPK8, MAPKBP1, MARCHF5, MARS2, MAST4, MATK, MBD3, MBIP, MBLAC2, MCAT, MCCC2, MCFD2, MCM2, MCM3, MCM4, MCM6, MCM7, MCTP2, MCU, MDK, MDM2, MDN1, MDP1, MED1, MED16, MED20, MED31, MED6, MED7, MED9, MEGF6, MEIS1, MEMO1, MEN1, MEST, METTL13, METTL14, METTL16, METTL17, METTL18, METTL22, METTL2B, METTL3, METTL8, MEX3B, MFAP1, MFAP4, MGA, MGAT2, MGST1, MIA2, MIB1, MICA, MICU2, MIER3, MIGA2, MIMS1, MINDY2, MINPP1, MIPEP, MIS18A, MISO1, MIX23, MKRN2, MKS1, MLC1, MLH1, MLH3, MLLT10, MLLT3, MLST8, MLXIP, MMAB, MMRN1, MN1, MNAT1, MND1, MNMIP1, MOAP1, MOB4, MOGS, MORC2, MORN1, MOSPD1, MOSPD3, MOV10, MPHOSPH10, MPHOSPH6, MPHOSPH9, MPI, MPL, MPO, MPP7, MRFAP1L1, MRI1, MRM3, MROH8, MRPL1, MRPL10, MRPL19, MRPL2, MRPL30, MRPL32, MRPL38, MRPL39, MRPL42, MRPL45, MRPL46, MRPL48, MRPL49, MRPL50, MRPL58, MRPS14, MRPS18A, MRPS2, MRPS27, MRPS28, MRPS30, MRPS31, MRPS9, MRRF, MRS2, MRTO4, MS4A3, MSANTD4, MSH2, MSH3, MSH6, MSI2, MSMO1, MSRB3, MSTO1, MTA1, MTA2, MTAP, MTERF1, MTERF4, MTFP1, MTG1, MTHFD1, MTHFD1L, MTHFD2L, MTIF2, MTMR2, MTNAP1, MTREX, MTX2, MUL1, MUTYH, MXD3, MYB, MYC, MYL6B, MYNN, MYO18A, MYSM1, MZB1, MZF1, MZT1, NAA16, NAA25, NAA30, NAA40, NAA50, NAA60, NAA80, NAALADL1, NADSYN1, NAE1, NAGLU, NARS2, NAT14, NBPF11, NCAPD2, NCBP1, NCBP2, NCBP2AS2, NCBP3, NCEH1, NCLN, NCOA5, NDC1, NDUFA9, NDUFAF1, NDUFAF2, NDUFAF4, NDUFAF5, NDUFAF6, NDUFAF7, NEDD1, NEDD4, NEK1, NELFA, NELFCD, NEU3, NF2, NFE2, NFKBIL1, NFU1, NFYA, NFYB, NGLY1, NHERF2, NHSL3, NIP7, NIPSNAP1, NIT2, NKAPD1, NKG7, NLE1, NLRC3, NLRX1, NMB, NME1, NME7, NNT, NOA1, NOB1, NOC3L, NOC4L, NOCT, NOD1, NOG, NOL10, NOL11, NOL6, NOL8, NOL9, NOLC1, NOM1, NOMO1, NOMO2, NOMO3, NOP14, NOP16, NOP2, NPAS1, NPIPA1, NPIPB12, NPM3, NPRL2, NPW, NR1D2, NR1H3, NR2C1, NR2F6, NR6A1, NRDE2, NREP, NRG4, NRM, NSD2, NSDHL, NSF, NSUN2, NSUN3, NT5C3A, NT5C3B, NT5DC1, NTHL1, NTPCR, NUCB2, NUDCD1, NUDCD3, NUDT15, NUDT18, NUDT2, NUDT7, NUDT8, NUP133, NUP153, NUP188, NUP205, NUP43, NUP50, NUP54, NVL, NXT2, OAF, OARD1, OBI1, OCIAD2, ODF2L, OGFOD1, OGFOD2, OLIG1, OMA1, ORC2, ORC5, ORMDL3, OXLD1, OXSM, P2RY8, PAAF1, PABPC1L, PAICS, PAK1IP1, PAK4, PALM2AKAP2, PAM, PAM16, PANX1, PAPSS1, PARG, PARN, PARP15, PARP16, PARP8, PATZ1, PAWR, PBXIP1, PCCB, PCED1A, PCGF6, PCID2, PCLAF, PCMTD2, PCNX1, PCNX4, PCTP, PDCD11, PDE4D, PDE6D, PDE7A, PDE7B, PDF, PDGFC, PDIA5, PDLIM1, PDLIM7, PDRG1, PDSS1, PDSS2, PEDS1, PELP1, PEMT, PES1, PET117, PEX1, PEX10, PEX11A, PEX13, PEX14, PEX19, PEX3, PEX5, PEX6, PEX7, PFKM, PFKP, PGAM5, PGAP1, PGAP2, PGAP3, PGAP6, PGBD1, PGM1, PGM2L1, PGRMC1, PGRMC2, PGS1, PHC3, PHETA2, PHF13, PHF19, PHF21A, PHF6, PHF7, PHGDH, PHKA2, PHLPP1, PHOSPHO2, PHTF1, PI4KA, PIBF1, PICK1, PIDD1, PIGK, PIGQ, PIGU, PIGW, PIK3CA, PIK3R4, PIM1, PINLYP, PIP5K1A, PISD, PITPNB, PITRM1, PKIG, PKN3, PLA2G4A, PLAA, PLAGL1, PLAU, PLCB1, PLCXD1, PLEKHA3, PLEKHA5, PLEKHG2, PLEKHG4, PLPBP, PLPP1, PLPP6, PLPPR3, PLRG1, PLS1, PLSCR3, PM20D2, PMPCA, PMS1, PMS2, PNPT1, POC1B, POC5, PODXL2, POFUT1, POGLUT2, POGLUT3, POLA1, POLD1, POLD2, POLD3, POLE, POLG2, POLH, POLI, POLR1A, POLR1B, POLR1E, POLR1F, POLR2C, POLR2D, POLR3B, POLR3D, POLR3H, POLR3K, POLRMT, POM121, POMGNT1, POMK, POMT2, POP4, POT1, POU2F1, PPAN, PPAT, PPFIA3, PPFIBP1, PPIL2, PPIL3, PPME1, PPP1R16B, PPP1R3F, PPP1R9A, PPP2R1B, PPP2R5D, PPRC1, PPT2, PRC1, PRDM15, PRELID2, PREP, PRH1, PRIM1, PRIM2, PRKAA1, PRKAB1, PRKACB, PRKAR1B, PRKCH, PRKCQ, PRMT5, PRMT6, PROM1, PRORP, PRPF3, PRPS1, PRPS2, PRR3, PRRC1, PRRG4, PRRT3, PRSS21, PRSS57, PRTN3, PRUNE1, PRXL2A, PRXL2B, PSMD10, PSMD5, PSME4, PSMG1, PSMG4, PSPH, PSTK, PTBP2, PTCD1, PTCD3, PTDSS2, PTGR1, PTK2B, PTPN11, PTPN7, PTPRA, PTPRCAP, PTPRM, PTRH1, PTRH2, PTTG1, PTX3, PUM3, PURB, PUS1, PUS10, PUS7, PUS7L, PVR, PWP2, PWWP2B, PXDN, PXK, PXMP2, PYCR1, PYCR3, PYGO2, PYROXD1, QDPR, QRICH1, QRSL1, QSER1, QSOX2, QTGAL, QTRT1, R3HDM1, RAB11FIP2, RAB13, RAB22A, RAB27A, RAB33A, RAB33B, RAB34, RAB37, RAB3D, RAB3GAP1, RAB3IP, RAB44, RAB7B, RABEP2, RABEPK, RABL2A, RABL2B, RAC3, RAD1, RAD18, RAD51B, RAI1, RALGAPA1, RANBP10, RANBP17, RANBP6, RANGRF, RAP1GDS1, RARS1, RARS2, RASAL2, RASGRP3, RBAK, RBBP5, RBFA, RBL1, RBM10, RBM14-RBM4, RBM15, RBM15B, RBM26, RBM27, RBM4, RBM43, RBM45, RBM48, RBPMS, RCAN3, RCC1, RCC1L, RCCD1, RCN1, RCN2, RCOR3, RDH14, RECQL5, RELL1, REPS1, REV1, REXO4, REXO5, RFC2, RFC5, RFK, RFLNB, RFT1, RFX2, RFX3, RFX7, RGL4, RGP1, RGPD8, RGS3, RHBDD3, RHEX, RHNO1, RHOF, RHOH, RHPN1, RIDA, RIF1, RIMKLB, RIMOC1, RINL, RIOK2, RIOX1, RLIG1, RMDN1, RMND1, RMND5A, RNASE2, RNASE3, RNF111, RNF121, RNF125, RNF146, RNF214, RNF217, RNF220, RNF24, RNF38, RNF40, RNF8, RNGTT, RNLS, ROBO3, RP9, RPA1, RPAP1, RPAP2, RPGR, RPGRIP1L, RPIA, RPL39L, RPP14, RPP38, RPRD1A, RPS6KC1, RPUSD1, RPUSD2, RPUSD4, RRAGB, RRAGD, RRAS2, RRM1, RRN3, RRP1, RRP15, RRP1B, RRP9, RRS1, RSAD1, RTKN, RTL6, RTN4R, RTP4, RUVBL1, RWDD2B, RWDD4, RXYLT1, RYK, S100PBP, S100Z, S1PR4, SAAL1, SACS, SAE1, SAMD13, SAMD9, SANBR, SAP130, SARS2, SATB1, SAV1, SAXO6, SAYSD1, SC5D, SCAF4, SCAF8, SCAI, SCAMP1, SCCPDH, SCD, SCMH1, SCO1, SCRN1, SCRN2, SCRN3, SCYL3, SDE2, SDHAF3, SEC22B, SEC22C, SEC23A, SEC24A, SEC24C, SECISBP2L, SEH1L, SELENOI, SEMA4C, SENP7, SERF1A, SERF1B, SERPING1, SESTD1, SETD4, SETD6, SFR1, SFXN1, SFXN2, SFXN4, SH2B1, SHD, SHLD1, SHPRH, SHQ1, SIAE, SIK3, SIKE1, SIL1, SIN3A, SIRT3, SIRT6, SKP2, SLC12A2, SLC12A4, SLC17A5, SLC17A9, SLC1A4, SLC22A16, SLC25A17, SLC25A22, SLC25A26, SLC25A29, SLC25A38, SLC25A44, SLC25A46, SLC25A51, SLC27A1, SLC27A5, SLC29A1, SLC2A4RG, SLC2A5, SLC30A9, SLC35A1, SLC35A2, SLC35A5, SLC35B2, SLC35C1, SLC35E2B, SLC35F2, SLC36A4, SLC37A1, SLC37A4, SLC38A1, SLC39A11, SLC39A3, SLC41A3, SLC43A1, SLC44A2, SLC45A3, SLC50A1, SLC5A6, SLC7A1, SLC7A5, SLC9A3, SLC9D1, SLCO4A1, SLMAP, SLX4IP, SMAD1, SMAD5, SMARCA1, SMARCAD1, SMARCAL1, SMARCD2, SMC6, SMG5, SMG7, SMIM1, SMIM11, SMIM24, SMIM3, SMN1, SMN2, SMOX, SMPD4, SMURF2, SMYD3, SMYD5, SNAI1, SNAP47, SNAPC2, SNAPC3, SNAPC4, SNCA, SNIP1, SNORC, SNRK, SNRNP48, SNTB1, SNUPN, SNX12, SNX13, SOCS2, SOCS5, SOCS6, SORD, SORL1, SOS1, SOX12, SOX18, SP2, SPACA9, SPAG16, SPART, SPATA7, SPATC1L, SPG11, SPIDR, SPINK2, SPNS2, SPNS3, SPOCK3, SPPL2B, SPRED2, SPRING1, SPRY1, SPRYD7, SPSB2, SPTBN1, SQLE, SRF, SRPK1, SRSF12, SSBP2, SSBP3, SSH3, ST3GAL3, ST3GAL6, ST6GALNAC4, ST7L, STAMBP, STAR, STARD10, STARD4, STBD1, STIM2, STK26, STK3, STK32C, STK38, STMN3, STN1, STOML1, STRADA, STRADB, STRBP, STRN, STXBP3, STYXL1, SUCLA2, SULT1C4, SUPT20H, SUPT3H, SUPV3L1, SURF6, SUV39H1, SV2A, SVIP, SVOPL, SYNGR1, SYNJ1, SYTL1, TAB1, TACO1, TADA1, TAF1, TAF1A, TAF1C, TAF3, TAF4, TAF5, TAMM41, TANGO6, TARBP1, TARBP2, TARS2, TASP1, TATDN1, TBC1D10B, TBC1D10C, TBC1D13, TBC1D22B, TBCC, TBCCD1, TBCE, TBCK, TBKBP1, TBL2, TBL3, TBP, TCAIM, TCEA2, TCEAL1, TCEAL8, TCEAL9, TCEANC2, TCF3, TCTA, TCTN1, TCTN2, TDP1, TDRD3, TDRD7, TELO2, TENT4A, TERF1, TERF2, TESMIN, TEX10, TEX30, TEX9, TFAP4, TFB2M, TFDP1, TFDP2, TFPI, TGFBRAP1, TGS1, THAP1, THAP11, THAP12, THAP3, THAP8, THBS3, THEM4, THEM6, THG1L, THOC3, THOP1, THTPA, THUMPD2, TIA1, TIFA, TIMM22, TIMM44, TIMM50, TIMM8A, TIMM9, TIMP3, TIPIN, TJAP1, TKFC, TM2D2, TM7SF3, TM9SF1, TMEM101, TMEM102, TMEM106B, TMEM128, TMEM129, TMEM14A, TMEM161A, TMEM163, TMEM170A, TMEM177, TMEM181, TMEM187, TMEM201, TMEM214, TMEM216, TMEM220, TMEM222, TMEM231, TMEM254, TMEM38B, TMEM39A, TMEM41A, TMEM42, TMEM43, TMEM44, TMEM63A, TMEM68, TMEM71, TMEM97, TMIGD2, TMLHE, TMX4, TNFAIP1, TNFRSF10A, TNKS, TNPO1, TNPO2, TNPO3, TOE1, TOM1L2, TOMM40L, TOMM70, TOP1MT, TOP3A, TOPBP1, TOR1A, TOX, TP53, TP53BP1, TP53RK, TPGS2, TPPP3, TPRG1L, TRAF2, TRAF3IP2, TRAF5, TRAK2, TRANK1, TRAP1, TRAPPC12, TRAPPC13, TRAPPC2, TRAPPC4, TRDMT1, TRH, TRIAP1, TRIM13, TRIM24, TRIM33, TRIM37, TRIM4, TRIM5, TRIM56, TRIM58, TRIM65, TRIOBP, TRIP4, TRIP6, TRIQK, TRMT11, TRMT13, TRMT2A, TRMT44, TRMT5, TRMT61A, TRMU, TRNAU1AP, TRNT1, TRO, TROAP, TRUB1, TRUB2, TSC2, TSC22D1, TSEN15, TSEN2, TSEN54, TSFM, TSGA10, TSLIG1, TSLIG3B, TSN, TSPAN13, TSPAN17, TSPAN2, TSPAN31, TSPOAP1, TSPYL4, TSPYL5, TSR1, TSTD1, TSTD2, TTC19, TTC21B, TTC32, TTC4, TTC9C, TTF1, TTF2, TTI2, TTLL12, TTLL3, TTLL5, TUBB6, TUBE1, TUBGCP3, TUBGCP4, TUBGCP5, TUBGCP6, TVP23B, TWSG1, TXLNA, TXLNG, TXNDC9, TYMS, TYSND1, TYW1, TYW1B, TYW2, TYW3, TYW5, TZMP1, UAP1, UBA5, UBA6, UBALD1, UBAP1, UBAP2, UBE2O, UBE2Q2, UBE3D, UBIAD1, UBQLN4, UBR5, UBR7, UCHL5, UCK2, UHRF1, ULK3, UNC13D, UNC45A, UNG, UPF3B, UQCC1, UQCC3, UQCC6, UQCRHL, URI1, UROS, USB1, USE1, USF3, USP11, USP12, USP21, USP25, USP34, USP39, USP47, USP5, USP54, USP9Y, UTP11, UTP14A, UTP14C, UTP20, UTP23, UTP25, UTP4, VAMP5, VANGL1, VAPB, VARS2, VAT1, VCPIP1, VEZT, VILL, VIRMA, VPREB1, VPS13A, VPS18, VPS26C, VRK3, VTA1, VTI1A, VWA5A, WASF1, WASHC5, WBP4, WDHD1, WDPCP, WDR12, WDR13, WDR18, WDR19, WDR20, WDR25, WDR27, WDR3, WDR35, WDR4, WDR41, WDR43, WDR45, WDR48, WDR49, WDR54, WDR59, WDR6, WDR70, WDR73, WDR75, WDR83, WDSUB1, WFDC1, WIZ, WRAP53, WRN, WRNIP1, XPNPEP1, XPNPEP3, XPO4, XPO5, XPO7, XPOT, XTBD1, XYLB, YAF2, YARS1, YARS2, YDJC, YEATS2, YEATS4, YES1, YJU2, YLPM1, YOD1, YRDC, ZBED3, ZBED4, ZBED5, ZBTB16, ZBTB17, ZBTB2, ZBTB35, ZBTB44, ZBTB45, ZBTB8A, ZC3H12B, ZC3H14, ZC3H3, ZC3H7B, ZC3H8, ZC3HC1, ZC4H2, ZCCHC17, ZCCHC3, ZCCHC4, ZCCHC7, ZCCHC9, ZDHHC16, ZDHHC21, ZDHHC23, ZDHHC24, ZDHHC9, ZFAND1, ZFAND4, ZFAT, ZFP64, ZFP69, ZFP90, ZFP91, ZFY, ZFYVE1, ZFYVE27, ZHX1, ZKSCAN1, ZKSCAN4, ZKSCAN8, ZMYM1, ZMYM3, ZMYM5, ZMYND11, ZMYND8, ZNF10, ZNF101, ZNF107, ZNF121, ZNF134, ZNF138, ZNF140, ZNF141, ZNF146, ZNF154, ZNF174, ZNF181, ZNF189, ZNF195, ZNF197, ZNF200, ZNF205, ZNF213, ZNF219, ZNF224, ZNF226, ZNF235, ZNF248, ZNF251, ZNF260, ZNF268, ZNF277, ZNF280D, ZNF281, ZNF296, ZNF302, ZNF317, ZNF32, ZNF324, ZNF326, ZNF33B, ZNF346, ZNF391, ZNF395, ZNF407, ZNF429, ZNF43, ZNF430, ZNF439, ZNF443, ZNF445, ZNF468, ZNF480, ZNF486, ZNF496, ZNF507, ZNF512, ZNF519, ZNF521, ZNF526, ZNF529, ZNF530, ZNF550, ZNF552, ZNF561, ZNF565, ZNF570, ZNF574, ZNF576, ZNF577, ZNF579, ZNF586, ZNF598, ZNF599, ZNF600, ZNF605, ZNF606, ZNF614, ZNF622, ZNF626, ZNF627, ZNF629, ZNF639, ZNF654, ZNF658, ZNF66, ZNF662, ZNF667, ZNF668, ZNF675, ZNF678, ZNF680, ZNF69, ZNF691, ZNF692, ZNF701, ZNF708, ZNF711, ZNF724, ZNF726, ZNF737, ZNF738, ZNF74, ZNF749, ZNF761, ZNF768, ZNF770, ZNF785, ZNF793, ZNF813, ZNF814, ZNF84, ZNF846, ZNF85, ZNF853, ZNF875, ZNF90, ZNF91, ZNG1F, ZNHIT6, ZNRF1, ZPR1, ZRANB3, ZSCAN18, ZSCAN2, ZUP1, ZW10, ZWINT, ZXDC
Column: EMS211310-supplement-Table_S1.xlsx-C2-CMP

Genes (122): ACSL1, ANKRD22, APOBEC3A, APOL2, APOL3, APOL6, ARAP2, BATF, BIRC3, C21orf91, CAMK2D, CASP5, CCL19, CCL8, CD274, CD38, CD40, CD80, CLEC4E, COXFA4L3, CUL1, CXCL10, CXCL11, CXCL9, DNAJC14, DRAM1, DTX3L, EBI3, EPSTI1, ETV7, FAM241A, FAS, FBXO6, FFAR2, FNDC3B, GBP1, GBP2, GBP3, GBP4, GBP5, GCH1, GGT5, GPR84, HAPLN3, HCAR3, HIVEP2, HIVEP3, HLA-F, IDO1, IFI35, IFI6, IFIH1, IFIT2, IFIT3, IFITM1, IKBKE, IL15, IL15RA, IL1RN, IL27, IL32, IL4I1, IRF9, ISG20, JMJD4, KSR1, LAMP3, LGALS3BP, LIMK2, METTL1, MT2A, MX1, NBN, NECTIN2, NFE2L3, NLRC5, OAS2, OAS3, OASL, P2RX7, P2RY14, PARP12, PARP9, PATL2, PIM1, PLAAT4, PRR5L, PTGIR, RAPGEF2, RNF19B, SAMD9L, SECTM1, SERPINB9, SERPING1, SGTB, SLAMF7, SLAMF8, SLC2A6, SLC31A2, SOCS1, SRC, STAMBPL1, STAT1, STEAP4, TAP1, TAP2, TBC1D2B, TIFA, TIFAB, TMEM140, TNFRSF4, TRAF1, TRAF3, TRAFD1, TRIM69, USP12, UST, VAMP5, VCAM1, VPS9D1, XAF1, XKR8
Column: EMS211310-supplement-Table_S1.xlsx-C2-CXCL9_MΦ

Paper: PMC7618435 (part 5 of 11)
